Paper: PMC12041266 (part 5 of 14)
Source: Rummagene, which extracts columns of genes from supplementary tables. Genes are given as human symbols even where the study used another organism, and not in the table's order.

Column: 41467_2025_59427_MOESM4_ESM.xlsx-GOBP_KOvWT-Unnamed_51
Genes (171): TIA1, RTN4, EGLN1, UBE2O, DVL1, XRCC5, ZBTB16, BRSK2, SEMA3C, MTPN, FOXO3, MRPL50, ZNF395, UBL4B, RIC1, EIF3D, MRPS33, UQCRC1, ARHGEF28, TRIM32, STAG1, AURKA, LYN, DEPDC1B, MAGOHB, CRLF3, SRI, KIF3A, HIPK2, NOTCH1, CAPZA1, FGFR2, HTT, SMAD2, RAPGEF2, STX10, PSAP, CUL4A, PPT1, RNF213, MACROH2A1, PLCB1, FANCA, HIP1, CAV1, STUB1, CREBBP, HSPA1A, WAPL, HNRNPK, LGMN, VPS26A, ZNF268, SPTBN1, SSB, ROCK1, TNIP1, PPARGC1B, PPM1J, ERBB4, RARG, INPP5K, THBS1, SMURF1, SIK2, RPS28, MRPL13, NEXN, EFNA4, MICALL1, ARHGEF39, HLA-DRB1, KCNB1, NOCT, ZBED6, PLCG2, ORAI1, FKBP1A, SCAF8, MAPK7, CAMK2N2, GRK5, NKD1, EHD3, DMTN, APCDD1, JMY, GRN, HNRNPH3, SHANK2, ATG14, RAP1GDS1, CFAP20, SHANK3, PHF14, EPHA3, MLLT11, FITM2, PHF19, TRAF7, RBCK1, VPS26B, TSPAN33, HSPA8, NOP53, BST2, VAMP2, CEP43, ZFP36L1, CANT1, ULK1, MICAL2, TRIM49, AGO2, CEP63, HIF1A, CAMSAP1, APOD, OLFM1, ZNF676, FSD1, PYCR1, VIPAS39, LSM14A, WDR12, NSRP1, PLXNA1, NUAK1, RAB6B, CAPRIN2, TNKS, RBM8A, WNT8A, SMARCA4, CAMSAP3, CUL9, SQSTM1, EDEM1, ARL1, TAB3, WWOX, MRPS5, IQSEC2, UBR4, NFATC2, RELA, GRSF1, MARK2, SRSF7, PRKDC, STEAP2, GAPDH, CCNO, PAK4, ITPKA, PTPN13, ARHGEF5, CPSF3, DCAF13, NDUFAF4, TGFB1, CCS, CDCA8, PLK1, MRNIP, CALM2, PCBP2, KANK1, FAXDC2, SORL1, ZNF675

Column: 41467_2025_59427_MOESM4_ESM.xlsx-GOBP_KOvWT-Unnamed_52
Genes (165): LPCAT3, NEDD4L, USP22, BMP2, EPHA2, AKIRIN1, STXBP4, PTCH1, GSN, DVL2, CAV1, PCK1, HTT, MRPS18C, MTDH, TBCD, RANBP9, CAMSAP3, TM9SF4, HSPA8, ZRANB1, SMO, GIGYF2, TGFB1, URI1, ERBB2, RBM23, ID4, CCDC22, FBXO38, CHMP7, TOR1AIP2, NKD1, CCNO, GALR3, GPC2, HDGFL3, STEAP2, ZNF497, AGO4, FGD1, ARHGEF25, ATP23, VHL, SIPA1, LGMN, LRP4, FANCL, DDR2, AP4B1, CDK6, GRPEL2, KIF4B, FKBP1A, SLC44A2, CAPRIN2, NPHP3, SCFD1, DIAPH1, ANKZF1, XRCC1, DVL1, PKN3, PPARA, SETD4, BCL9, HDAC9, LYRM7, CILK1, RXRA, CFDP1, TNKS, PACSIN1, GAPDH, GRK2, SVIP, LSM5, CUL4A, RTRAF, SLC25A33, NFATC1, HASPIN, DAB2IP, PA2G4, MET, SNCA, PRR7, PPP2CA, ECT2, SSH1, MZT1, CASZ1, GAS6, FOXO1, SNX5, OPTN, MESP1, RPS24, ZNF268, ZNF146, NKD2, ZNF675, CAMSAP1, RASGRP2, TBC1D25, RPS27, PPARG, TRIB1, ESPL1, CBLL1, MRPS9, SEMA3E, CSNK1G2, LTBP2, CLN5, TIPARP, MID1IP1, EPHA3, CYCS, IGF2, PLXNA4, PSMD12, NDRG4, PRNP, TRIM52, SMYD2, SLC4A11, PPM1F, TSPAN14, MTMR4, SRMS, EIF2S2, CUL7, ZNF703, APOE, NPTX1, BAIAP3, HSPA1A, SNX3, RIC1, BCAR1, EIF4E, CWC15, MRPL13, SRSF7, MRPL10, CDCA8, MTERF3, HSF1, EIF2AK3, BYSL, TECPR1, NOP56, TBC1D14, MAP3K10, CAPZA2, MRPL14, SRSF8, WNT3A, RAP1A, PARVB, MRPL18, NAIP, MAZ, DNMBP

Column: 41467_2025_59427_MOESM4_ESM.xlsx-GOBP_KOvWT-Unnamed_53
Genes (163): B3GAT3, STK24, TBCC, BLOC1S4, RWDD3, SMARCA5, IGFBP6, NOVA1, MRNIP, THBS1, FUZ, SEL1L, RNF122, MAGOHB, E2F1, PPP5C, IRF2BP1, NUP35, TNFSF12, RCOR3, TLR3, GAS7, PPT1, PRDM16, FANCE, LDLR, TEFM, HMGB1, EPRS1, FGFR2, SEMA3F, INPP5K, IQGAP1, EPHA3, ATXN1, PIBF1, SEMA3D, EHD3, BMF, CDK16, PCIF1, KLHDC10, SPAG9, ZNF140, GGA1, FXR2, LPAR1, STK38, LYN, EIF2AK3, PRKCZ, GSDME, MRPL14, ITGB1, HDAC2, TMEM237, PRNP, NIBAN2, MYO6, ZCCHC8, CDC42, ABL1, TRIM32, MEAF6, KDM5A, CUL4A, SRGAP3, GFAP, IRF3, TCF7L1, STX10, TOR1AIP2, SMAD4, MAPK15, PYCR2, PTK2B, SLC25A14, EEF1A1, ASF1A, CSNK1G2, ZNF496, FURIN, DEGS1, FGD1, SNCA, MTDH, SORL1, MAPT, INTS3, RNF20, FOXO1, FGFR1, RAB11A, CITED2, SRPK1, BAZ2A, NDUFAF2, IRAK1, PDGFD, OCLN, MAP4, CDCA5, LSM3, TBX1, PLXNA3, PRC1, ZNF398, SMARCA2, ANAPC16, SLC8A3, TGFB1, SEC16A, RAB4A, STRIP1, TPPP, ADGRB2, CDC42BPB, CAMSAP1, PTPN2, NKD2, VPS26B, LRP4, NR1D1, ARHGAP12, EPHA2, CDK4, NR1H2, TELO2, LYAR, MCM2, TBXT, XCL1, EP400, NOP58, POLR2A, BMP2, MARK4, HSPA1A, UBR3, DIAPH1, WDR26, TWIST1, GRPEL1, ATG13, BMP1, SECTM1, EIF2AK2, LPIN3, HIP1R, SRSF6, EPAS1, RELN, TPT1, WNT8B, LPAR5, MAP3K14, PSMD10, LLGL1, ZNRF3, RDX, S100A10, PPM1E, UNC119B

Column: 41467_2025_59427_MOESM4_ESM.xlsx-GOBP_KOvWT-Unnamed_54
Genes (151): CRBN, UBLCP1, EIF2S1, PPARGC1A, LYN, XRCC2, GIGYF2, XAB2, CENPE, POM121C, TXN, BMP7, RCOR2, SLC4A8, ARHGAP20, TTBK2, PRKAB1, SEMA4D, OARD1, SORL1, TGFB1, NOTCH2, EFNA4, FOXO3, BMP2, DNAJC10, DAB2, SEMA3A, UBB, ORC3, MAP3K12, SNX3, KLHDC2, NEK9, TNFAIP3, IRAK2, RELN, RTN4, SRPK1, CNN2, CEP83, CHPT1, SMN1, TAOK2, HDGFL3, BLOC1S5, NDUFAF3, BDNF, BFAR, RPS28, ATP6V1C1, SPTBN1, RNF8, EFNB1, CC2D1A, AP1M1, EPRS1, BRD7, NPM1, DEAF1, RNASEL, RDX, SHANK1, RAB1A, STX3, LIPT1, CSNK1G1, SRPK2, TAX1BP3, PLK1, ZDHHC11B, PTPRJ, ING4, SF3B5, UBE2S, FEZ1, RASIP1, ATXN3, SFRP5, HSPA1A, KLHL20, PLCG1, PAK1, JMY, ALX1, PINK1, MTERF3, ZNF254, APOE, FANCG, RARG, NOD1, SCIN, HSP90B1, TAF9, RNF213, MAPK1, YLPM1, KCNB2, URI1, LRP2, KCNB1, SEPTIN8, PSEN1, SNX2, SMURF1, TRIM11, TMEM64, PPM1F, ECT2, SNX33, IGF2, DMTN, PTPN2, SARS1, LSM5, CPD, ZNF253, RIC1, PSMD11, KIF4A, TRIM43, SYNDIG1, NR2F2, CYP51A1, NSG1, PCIF1, CREBBP, PTK2B, AGO2, APOBEC3B, MRPL13, WFS1, DSTN, ADAP2, SRSF7, MBIP, CDK5R2, RAP1A, ZNF266, MDM4, LARP1, STX1A, RRBP1, ATG101, DCUN1D3, PRKDC, GAS6, KDM5B, KMT2D, ACE

Column: 41467_2025_59427_MOESM4_ESM.xlsx-GOBP_KOvWT-Unnamed_55
Genes (151): CRLF3, MRPL13, NKX2-2, DAP, JMY, ECT2, EDA2R, CYP51A1, SF3B2, CNTN1, SMARCA4, RPRD1B, NOTCH1, TTBK2, RNF213, CDKN3, WNT3A, RAB11FIP3, UBE2N, RAB40C, MARK3, NCKIPSD, ING5, LSM2, HLA-DRB1, RAP1GAP, CYTH3, RPS27, TRIM44, ZBTB16, PSMD14, PPP2R2D, EIF2AK3, MAP6D1, CAVIN1, DLG4, ZNF268, TBCE, ZNF492, KCNIP3, LRG1, MTA1, RELN, DCDC2, SNX5, MIEN1, OS9, PHKG2, TIPARP, UTP6, GPR108, CDC42, UNK, NLRX1, FMNL3, GPNMB, PEX13, NEK6, UBR5, SACK1D, SCFD1, RPS20, IGF2, GBF1, KCNB1, SCN8A, SCUBE1, CSNK1G1, NAGS, PINK1, MAPK7, GRIN3B, DDR2, BTG4, FXYD5, CUL9, MESP1, IGSF9, MARK2, VTA1, NR2F1, NIBAN1, IRF1, LSM3, ZNF491, HNRNPD, NDUFAF1, MCC, EI24, GSPT1, MEPCE, AURKA, DAB2, EEF1D, DDX5, INAVA, MBD1, RPS28, NKX2-5, PPP2CA, GATC, UBE2B, NKD1, BMP7, PCK1, RAB1A, MARK4, GPM6A, MYO5A, INO80C, RAD54B, FANCF, EFNB3, MICAL2, TAB1, SMARCA5, PRR7, POLR2H, BRSK1, CDK18, MEAF6, WNT11, CTSV, KLHL20, ZNF274, SYT11, MAP2K5, TBCA, BAG3, HEXIM1, SMCR8, FGD5, USP36, XRCC5, MTMR9, VPS51, PLCG2, CUL3, STING1, PTCH1, APBA1, SMARCA2, NOCT, AMBRA1, KIF18A, TADA3, AP4S1, MYCBP2, RBMX, YIF1B, RUNX3

Column: 41467_2025_59427_MOESM4_ESM.xlsx-GOBP_KOvWT-Unnamed_56
Genes (147): CDC25B, IRF2BP1, ZSWIM8, COL18A1, DDIT4, UBE2W, NDUFAF1, ZBTB7B, CIBAR1, MALT1, STUB1, CUL3, LPAR1, LRP1, RAD50, NKD2, KDM5C, NOTCH3, MOB1A, RECQL4, CTIF, CTSV, RDX, MYCBP2, TNIP1, PTCH1, HPS1, SAMD4A, RHBDD2, ARHGAP12, CAMSAP3, CPE, ZNF44, HDAC4, CAV1, GDF7, CYCS, CUL7, LTBP4, E2F2, PERP, ZNF395, PRNP, MAP2K6, WNT11, MARK2, RPL17, NEB, MDM4, BPTF, PKD2, NYAP1, MRPL21, CDO1, SPDYA, LSM14A, STXBP2, SLC6A9, RAB6B, RAD52, BBC3, MPHOSPH10, HOPX, ADGRB1, PDPR, GPNMB, PHLPP1, NOP16, MAP3K13, PLEKHA3, CHN1, DVL2, HEXIM2, MRPL10, AGO2, HNRNPD, PPARGC1A, PLXNB1, NPM1, LSM2, HESX1, RELN, NUFIP1, ERBB4, PTPN2, ZBTB7C, PAK1, MARK3, GRPEL2, AGER, GRPEL1, NRXN3, EPHA10, NTN3, STRIP1, POLA1, DIAPH1, FANCA, PIDD1, BMP5, EIF3M, TBC1D16, GSPT1, SHARPIN, PA2G4, NEDD9, ZNRF3, TBX1, DAB2IP, NOP53, OSBPL7, USP22, ZNF253, SRMS, DENND4C, HOXC9, SLC25A33, HUWE1, SULF1, RTRAF, STAG1, PLXNA4, ABL1, MCRIP1, EEF1A2, PDZD11, GRK2, MYD88, SF3B2, WIZ, TPBGL, SPCS3, TBL2, RPS24, LMAN1, ATF7IP2, PDGFD, CAPRIN2, BLOC1S1, HNRNPK, PDE2A, SPTBN4, POU4F2, RNF215, PODXL, ARHGEF7, SIPA1

Column: 41467_2025_59427_MOESM4_ESM.xlsx-GOBP_KOvWT-Unnamed_57
Genes (141): ROBO1, TRIP6, MITD1, LRP1, MAPK3, EIF2AK3, CDKN1B, TUBGCP4, EIF2AK2, ANAPC16, VDAC1, HMGB1, BAIAP2, UBE2N, RACGAP1, ZNF345, INPP5K, HDAC5, ROCK1, KIF3A, DERL2, PPP5C, MTA1, RNF216, ZFHX2, BICC1, LYN, RSRP1, GATA6, EFNB1, MSN, MAP2, STK38, SCFD1, CHD8, OCLN, LTO1, CENPE, CASP8, MARK2, ATP13A2, ASAP1, RAB11FIP4, RPRD1B, KLHL22, IFT122, CDK14, ZNF44, PACSIN1, ALOX5, MRPL22, PLK1, HNRNPK, NOTCH1, ERBB2, SMARCA4, UPF3B, MRPL10, BMP2, C3, CEP89, PLXNA3, DIAPH3, TGFB1, FRZB, WNT11, HSPA1A, FARSB, MPHOSPH10, NDUFAF1, SEL1L, CREBL2, TLL2, TWF1, NUP160, CLTCL1, LRP2, PAM, RAN, WWOX, FGF20, TP73, RHOT2, TSG101, EP400, APOD, SPTBN4, MYD88, ZNF268, SORL1, SPCS2, NFATC3, MYO6, PTCH1, CTBP1, UBOX5, SMARCA2, TNIP1, PTPRU, MARK4, STK24, CAVIN4, SNCA, RDX, ERN1, PTPN3, DCUN1D1, PODXL, CAV1, PLK3, SH3BP4, DVL1, FGD5, C1QTNF4, CEP78, CCS, DCDC2, HIGD2A, PHETA1, TYRO3, ERBIN, RPS27, CDK6, MARVELD3, SF3B3, RELA, GPHRA, HIP1R, RAPGEF5, UTP4, SEMA3G, KIF18B, RIDA, TFCP2L1, SYNGR1, UBB, SMURF1, DLG4, PDGFD, RPL24, HEYL

Column: 41467_2025_59427_MOESM4_ESM.xlsx-GOBP_KOvWT-Unnamed_58
Genes (140): MARK2, ZNF274, FZD1, FANCG, CREBBP, FXR2, NF2, STXBP3, TDP2, GBF1, MRPL30, BMP7, XRCC5, STAT3, ZNRF3, DHX8, SYNDIG1, PTPA, BMP2, RPTOR, DES, ACTL8, BRSK2, PTPN18, RPAP3, FGF18, SAMTOR, CNTN1, VPS51, SMAD4, NEDD4L, MED16, GRPEL2, EPB41L3, NEK8, TRPV1, SRPK2, DHFR, PPARGC1B, SULF2, HNRNPC, CAMK1, TENM1, ZNF703, MRPS17, TWIST1, RECQL5, EIF2AK3, LARP7, ING5, NEXN, RBIS, NTF3, MYO1C, MTDH, SYT7, MAP2, PLK3, OCLN, VPS11, BLOC1S3, DEDD2, ETAA1, NR1H3, PPIA, LYN, MAD2L2, PSPN, PINK1, RBBP6, FGF23, CASP6, DCUN1D2, BMP1, E2F3, KCNIP4, PDGFD, SETD7, DVL3, PRKDC, MMS19, SORL1, WIF1, NES, APOE, MAPK1, SPC25, EDA, POU6F2, UBE2S, MNAT1, TFCP2L1, KIF3A, CCNE1, SEC16A, COQ7, CITED1, HPS3, MRRF, SPAG16, ZBTB17, FGD6, RPS15A, HDAC6, SNX2, ZNF668, NAIP, WFS1, TNIP1, DNAJC19, TAF7, DVL2, PNO1, MLLT11, SH3BP1, MEAF6, MICALL1, POLR2K, PRDM11, AXL, TNKS, SLC44A2, ZNF268, USH1C, MAPRE2, MGRN1, SON, NR1D1, CRMP1, EFNB3, GFAP, RNF215, CENPI, WWP2, TUBGCP4, DMTN, SNX33, FLNB, ING4, ERBB2

Column: 41467_2025_59427_MOESM4_ESM.xlsx-GOBP_KOvWT-Unnamed_59
Genes (135): TNKS2, SEMA4D, ADAP2, SHARPIN, KLHL20, PCBP2, EPHX2, ISY1, SRC, BCL9L, MAP3K3, SNCA, HTR2B, RAB29, HNRNPA2B1, HNRNPD, CSNK1A1, TECPR1, POLA1, PLXNB2, GATA2, SEMA3E, NR2F2, TEFM, RPRD1A, HSPA9, RAPGEF6, AGER, NES, SRCAP, MICALL1, EDEM1, SLX4, MYO5A, AGO4, RPL14, MYO1C, CPN2, BPTF, ATXN1, MRPL18, AKAP13, RFLNA, LARP1, SHH, PLK3, ITGB1, RELN, EPRS1, NOTCH1, JMY, DTNBP1, S100A10, HNRNPC, RSL24D1, C1QBP, MYO6, MNAT1, TAF6, PLXNA2, STXBP2, SSH1, FHIP1B, MAD2L2, TTBK2, POU4F2, SMARCA4, VPS11, RBM8A, BMP2, ZNF140, STUB1, CDCA8, TGFB1, DVL1, TP53BP1, ZDHHC9, EIF2AK2, KRR1, GAPDH, FGF23, CITED2, PSEN1, PALS2, UPF3A, GFAP, HDAC2, NFATC2, MED18, CUL3, CORO1A, LGI1, GPC3, CDKN3, NPHP3, LYN, PCK1, BMP5, UBE2T, PAK1, NOTCH2, MAP2K6, PRC1, COL3A1, DGKQ, CHN1, RANBP10, PTCH1, KCNB2, ING5, CHD7, NAE1, AMBRA1, MRPS15, ACER2, BMP7, BTG2, AP4S1, NIBAN2, VPS51, DAB2, RASGRP2, NEDD4L, SLC25A33, DLG4, CAMSAP3, MED16, SPAG5, TRIM46, IFT122, ATP13A2, MGAT5, MEIS2, PRAME, AKR1B1

Column: 41467_2025_59427_MOESM4_ESM.xlsx-GOBP_KOvWT-Unnamed_60
Genes (129): KCNIP3, UNC119B, LRP8, EFR3B, DLX4, TP53BP1, FBXO38, PNPT1, LMNA, EIF3L, MARK3, BMP2, UBE2N, PIDD1, RPL13, FRZB, CSPG5, C2CD3, RAP1A, OTUD7B, ERCC3, ZNF703, DLG4, EDA2R, CCDC88C, FUZ, APOE, AGAP2, SMPD1, ERBB2, SOD1, DTX4, SSH1, NEK6, VHL, NPRL3, KIAA0319L, POLA2, ARHGEF6, INPP5K, NKX2-2, FGF20, CAV1, FZD1, EGLN1, RAN, PALS2, METTL5, TLL1, GFM2, DAB2, RGP1, LMAN2, CAMSAP1, PTPN13, CSTF3, BRAF, CSNK2B, IRAK1, MYCBP2, NKX2-5, CHD6, SRPK2, PTN, HSPA1A, NACA, TAOK2, NGFR, MYDGF, RPS24, NGEF, NAE1, HINFP, PDE2A, UTP3, MRPS33, AURKA, MED18, ZBTB16, CDC16, DLG5, BAIAP3, CDKN1A, AMOTL2, PLK1, SEMA3F, POU4F2, FXR2, MAD2L2, BMPR2, PPWD1, SF3B6, RTN4, RFFL, CCM2, ISY1, TSPAN5, SLCO3A1, MMS19, INO80D, TMEM237, HIF1A, PACSIN2, LYN, REPS2, NKAP, TOMM7, POLR2H, CTSK, CARMIL1, EPB41L3, TCFL5, NR1D1, SRMS, DTX1, CUL4A, NPHP4, SYNDIG1, DAP, MFHAS1, MTMR4, EPHA10, HNRNPD, TGFB1, RAB6B, PLEKHG4B, STARD13, MED17, PHF13

Column: 41467_2025_59427_MOESM4_ESM.xlsx-GOBP_KOvWT-Unnamed_61
Genes (126): ITCH, MYO1D, BMP2, FLT1, RSF1, AGO2, RNF2, PRKCZ, DAB2IP, HMGB2, ARHGEF5, CARMIL2, PLK1, EIF4H, SPAG16, NIBAN1, POU6F2, MRPL14, PLXNA1, NELL1, DAB2, TBCE, CASP3, GPM6A, ARNT2, LTO1, MORC2, CEP164, PIDD1, BLOC1S4, BRD7, CHTOP, NCAPD2, PSME3IP1, MAD2L2, SLIT1, HLA-DRB1, RARG, MECP2, PUM1, DYM, NEK6, CDT1, RNF4, BCOR, PPWD1, EFNA4, VPS11, UBR3, HPS6, MED12L, NGFR, UBE2N, CAMK1, MCM2, SRGAP3, PDE2A, RPLP0, DDX23, TBX1, ARL1, MESD, MEF2D, RNF130, SMARCD3, BRWD3, TGFB1, SEMA3C, DENND4C, APOE, ZNF703, USP19, PTK6, CDC16, CFAP298, POLN, MARK2, DIAPH1, CASP8, TAOK2, PRDX6, GNAQ, CENPE, SIAH1, INCA1, UBE2T, SORBS1, DNAJC10, NABP1, MBTPS2, ITPR1, DNAJC19, IGF2BP3, RELN, SMAD2, RSPO2, MAP4, NEDD4L, TAB3, ZBTB7B, DTNBP1, MED17, TRIM6, MAGED1, SPDYA, USP20, TSSK6, TSPAN6, STX5, BDNF, KLHDC2, SGPP2, ADCY6, SMAD7, WNT11, PLXNB1, COIL, ACD, PA2G4, SECTM1, TSPAN5, CCDC88C, RAB29, RAB11A, RPL26L1, NTF3

Column: 41467_2025_59427_MOESM4_ESM.xlsx-GOBP_KOvWT-Unnamed_62
Genes (126): STK11IP, MAP2K6, MECP2, KIF3A, DBNDD2, UBR5, IGSF1, DCLK1, SSH1, CASP6, GLMN, HSPD1, BBIP1, SMAD9, CASP10, NEK9, UBQLN4, IRF2BP1, PSMG1, FLT4, TWIST1, EIF2AK3, PPARGC1A, FGF18, ARHGEF25, FBN1, FGFR2, TRIM37, RAB10, TNK1, SYCP2, FLNA, HELZ2, CDK16, STYXL1, XRCC5, RRBP1, HSPA9, NFKBIA, TPP2, NTN1, RHOBTB1, SPIRE1, SATB1, PINK1, ECT2, HSPB1, STX3, TMEM108, RAB29, TBC1D17, STX5, ERCC2, SH3BP1, GCNT2, SYNCRIP, MRPL39, NUAK1, UBR3, EPHA2, LSM14A, PPP2CA, OTULIN, DTNBP1, APOE, CNOT1, RPL15, DTX2, TOMM7, ZNF268, PRNP, SMAD4, EPRS1, NR2F6, ERLIN1, SVIP, NOTCH2, GIT2, NECTIN2, UNC119, RNF5, RAB6B, MIER1, GPNMB, IGF2BP1, PRKCQ, ANKRD1, NR4A3, MED12, CDKN1B, EEF2, CLEC16A, RGP1, SMARCA2, LAMB1, BRCA1, CDK6, CDC42, PDE2A, RAN, SRPK2, SRSF1, ZRANB1, SNX10, SHH, MAGOHB, EIF3J, IGSF8, UBE2N, TP73, CREBBP, MYO1E, AMOTL1, RSF1, MMS19, TBX1, RDX, SRGAP3, BDNF, ZNF37A, WDR12, TCF4, TRIM46, IGFBP6, FZD1, PLXNA3

Column: 41467_2025_59427_MOESM4_ESM.xlsx-GOBP_KOvWT-Unnamed_63
Genes (126): MAP6, MAP3K13, LGI1, GNAQ, CNOT1, AUTS2, NR2F1, PKN1, RNF133, CDC42, ZBTB17, DAB2IP, RBM4, CPLX1, ERBB4, EMILIN2, STARD13, PSMB7, HOXD3, NABP1, CTSH, METTL5, CPLANE2, RAB11FIP3, IGSF9, PPP5C, NEDD4, PTPN13, TRIM6, DYM, TM9SF4, SMAD4, LGMN, DTX1, PTPRK, CSNK1A1, SPTBN1, RAN, RSRP1, TGFB1, KLHL22, SIPA1, NFATC4, HLA-DRB1, IGF2, GPAA1, BAG2, NGFR, EHD3, SCN3B, DTX4, ZNF496, TRIM5, CHD4, ASS1, GDF7, SHH, C1QBP, DDX23, NUMBL, UBE2O, PIK3CD, GSK3B, GALR3, TCFL5, ZFAT, PBX1, NELL1, BMP7, CHN1, UBE2H, ZNF345, HROB, TNFAIP3, RPL17, FADD, TCF7, TANK, MTERF3, NACAD, L1CAM, PARP10, MYO1C, TGFB1I1, TBC1D9B, RPS26, PLXNB2, SUDS3, EIF2AK3, TPCN1, THAP12, TAB1, HIPK1, RAB6B, KIAA0753, TYMS, CCNYL1, TRIML2, EIF2S1, TBC1D14, KCNIP4, WBP4, RAD51, SEMA3D, TRIM38, PPP1R15A, PRKD2, TRIM35, SNX3, KDM4B, MED12, NKX2-5, PTK2B, HLCS, GPC3, BLOC1S5, MDM4, LYN, MARK4, FLNA, POLM, SMURF1, PTPN23, RAB11A, MRPS10, ARHGAP29

Column: 41467_2025_59427_MOESM4_ESM.xlsx-GOBP_KOvWT-Unnamed_64
Genes (120): DTNB, CDK14, ACD, ALX1, ERBB2, MRPL34, HNRNPD, LPAR1, RAB6B, PPARGC1A, DNAJC19, MESP1, NFYA, NEUROD2, WWOX, NR2F1, POLR2K, ARHGEF26, PLK3, RSPO3, CTSK, IGF2, RNF103, CCDC125, RPL19, PTK6, HIPK3, NTN3, DTX2, HMGA1, CWF19L2, SPDYA, PRPF8, SMAD7, SEMA3A, CAMK1, TCF4, CAPRIN1, ARRB2, HEY1, FGFR1, HLA-DRB1, FOXO1, CHD3, HPS5, HDAC9, TRIM32, CDK4, HOOK2, MRPL13, STING1, SPTSSB, SART3, RHOBTB1, INTS3, SEMA4A, PNPT1, MCF2, UBE2I, FADD, NCKIPSD, MNAT1, LGMN, MRPL22, BAZ2A, MAP2K5, CDX2, PINK1, ATXN3, HNRNPK, C1QBP, BFAR, CITED1, KLF2, MAP3K13, BOK, BAG3, ARHGAP27, USP36, MLXIPL, TBX1, SHH, ACVR2A, POC1A, ZNF268, RNF183, MAD2L2, TGFB1, SRPK1, RPS28, EIF3G, IFT25, WNT11, ST3GAL4, IGF2BP3, RNF20, RNF8, GALNT2, LYN, ULK1, UBLCP1, TRIM5, NPHP3, MNMIP1, SMARCA4, PPP1R7, MMS19, GLI3, LRBA, SLC2A1, NCKAP1L, ZFHX2, IFT122, PAK1, SYNE2, RAB11A, TAOK2, EIF2AK2, MYO5A, TSPAN14

Column: 41467_2025_59427_MOESM4_ESM.xlsx-GOBP_KOvWT-Unnamed_65
Genes (116): KLHL25, UTP3, DTX4, MICAL2, GTF2IRD1, THBS1, RSPO4, ERBB2, RAB6B, NDUFAF1, CFAP20, SPTBN1, DVL1, NEK6, CBY1, EDRF1, DHX15, RAP1GDS1, SEMA4D, NPAS1, MOV10, PAK1, ARHGAP29, PLXNA2, MRPL35, HNRNPK, FADD, TP73, GGT7, NEDD4, FRZB, FLOT1, XRCC2, UBE2K, TAB1, LGI1, PPP1R9B, MNAT1, PRC1, WASL, AKR1B1, SMPD1, NFATC3, BYSL, NPHP4, BAZ2A, TNIK, SYNRG, EDA2R, SETD3, MYO5B, MLXIPL, S100A10, ZNRF1, CREBL2, NFATC4, REL, CYP1A1, HSPA9, RTN4, WDR54, WNT3A, CDKN1A, NOVA2, DLG4, EIF2AK2, LARP7, CHPT1, SYNJ1, MYCBP2, FBXO31, HEYL, TGFB1, RAB11FIP4, ST3GAL6, EFR3B, CCNYL1, TRIM32, CSNK1A1, RAP1A, NIBAN2, ING4, FGFR2, HSPB1, RNF213, FLNA, SNX16, ATP9B, UBE2H, SRGAP3, PTK6, DEDD2, WNK1, SRPK1, TAF13, NCKIPSD, GLIPR2, FGF23, EFNB1, SMAD7, STPG1, BMI1, GSK3B, CALM1, ECT2, MDM4, MOAP1, XRCC5, GSPT1, FHDC1, CDC42, EIF3E, EIF4E, NIBAN1, RAB13, MED10

Column: 41467_2025_59427_MOESM4_ESM.xlsx-GOBP_KOvWT-Unnamed_66
Genes (119): PTK7, RAB11A, OCLN, KLF11, PACSIN1, TP53BP1, TBCD, RAB13, MAPK15, KLHL20, PTCH1, AGAP2, RELN, HMGB1, DAP, IRX6, MACROH2A1, SNX5, SPTBN1, PPT1, BMPR2, MDM4, UBB, DOP1B, APOL2, SEM1, UACA, FUZ, BMP7, MYO5C, TUBGCP4, APOE, MAP4K4, GNG4, LSM14A, PTPN3, SIK2, PTPRJ, NFATC2, MYD88, CASP3, ARHGAP23, AKAP1, TRIM68, DHX16, HIPK2, APBB1, NEDD4, NEK6, NPM1, RCE1, GALNT1, MRPL10, BLOC1S1, ZFP64, CDC37L1, WNK2, CHD1, RPS26, WDR54, GTF2IRD1, MRPL4, NR1D1, HOXD9, RPS27, CALM2, TAF11, UBE2J1, FRA10AC1, UBE2I, PSMB5, PLXNA4, AP3M1, CUL4A, DACT1, MECP2, CBX5, HIF1A, NRXN3, CEP85, TCFL5, HCN2, MYO9B, LAMTOR2, CITED1, CEP78, UBE2B, GLIS2, TRIM71, ATP9A, HTATSF1, SMURF1, SEMA4D, ZFHX2, PCLO, RAD9A, TNFAIP3, NGFR, TMEM59, DVL2, BDNF, MDK, AKAP13, GCN1, IKBKG, DVL3, NPHP3, TAF7, AGO2, HNRNPC, RPGR, NR4A3, NECTIN3, SLC4A7, EFNB3, HEY1, FBH1, PPP2CA, CAV1

Column: 41467_2025_59427_MOESM4_ESM.xlsx-GOBP_KOvWT-Unnamed_67
Genes (116): EIF3F, PACSIN1, FGF18, ERCC6, SARM1, TRIB1, POLD3, NR2F2, NUDCD3, ZNF248, SMARCA5, NFKBIA, EHD3, NKX2-5, HSPD1, QSOX1, ZNF488, ANKRD1, FLT4, PRPF8, NFATC1, ATP13A2, CITED2, MNAT1, MYO6, DBNDD2, MAPK13, TGFB1, RELN, B3GALNT2, AGAP1, CHN1, SHARPIN, DAB2IP, PRMT2, SMURF1, CEP85, NUMA1, EXOSC9, CRADD, CDK12, FGF20, VPS16, WNT3A, NFYA, PINK1, CABIN1, FLNA, CAPRIN1, PLXNA1, MCC, CNTN1, KLHL25, HSPA1A, BTG2, SEMA3G, BRCA1, PTPRJ, EXOSC6, IL18R1, BLOC1S1, RAB10, PLXNA3, CLTCL1, BCL3, RELA, MAP4, SPAG9, MAD2L2, MEIS2, NBEAL2, POU4F2, S100A10, PTPN3, PTGIS, ATXN3, IKBKE, RPTOR, MAP3K12, ARHGAP27, BDNF, ACD, HEY1, TOP2B, SYNRG, BRD4, HOXD3, PIDD1, RPS28, MRPL42, NR4A1, FLOT2, BCAS2, FAT1, WNT7B, CALM1, ARFGEF1, ITCH, DTNBP1, TBL1X, HNRNPD, VPS11, LRSAM1, TGFB1I1, C1QBP, TRAPPC3, MELTF, ZNF134, AGO2, UBE2O, PLK1, FBXL8, ZBTB4, NIBAN1, NEUROD2, SUPT6H

Column: 41467_2025_59427_MOESM4_ESM.xlsx-GOBP_KOvWT-Unnamed_68
Genes (111): ING4, RPS27, TRA2A, DNMBP, TAF5L, SPAG9, RNF213, MAP3K3, SPIRE2, UQCC2, CALM2, HNRNPD, PPARGC1A, EIF2AK3, PALS2, TCTN2, RAB29, CARMIL1, ZRANB1, CEP43, ARRB1, CAPRIN2, FUZ, CSNK1G2, NEK4, UBE2B, FZD9, ERBB2, NAE1, SIAH1, DVL3, IKBKG, GPR37, SEC16A, CAMTA1, LYN, AGAP4, MRPL3, EIF3C, SH3BP4, BTG2, PPP2CA, SMARCA2, EBAG9, STK24, PLXNB2, HPS6, VPS11, CDK14, UBE2W, IRX4, PLXNA3, ATP6AP2, HDAC6, CORO7, BMP5, RAD52, HECTD1, NPM1, CCM2, BCL3, ARHGAP32, PBLD, GTF2H2, CHN1, MYO6, SEC24B, MAP2, QARS1, ARVCF, TNFRSF12A, PTPRK, ZNF485, ZNF254, NGFR, SMURF1, NR2F2, TNFAIP3, EHD3, HSPB1, TRIM32, FGFR2, TGFB1I1, CTSH, NEUROD2, TMEM101, RPS15A, LAMB1, TAF13, FBH1, NEXN, SEMA4B, SSB, HSPA1A, AKR1B1, LRP12, ARHGAP23, CAV1, PCNT, GNB3, RBM6, ATP8B2, NELL1, PINK1, PBX1, ZNF257, IGFBP6, TRIM6, SYNRG, GNAQ, CNOT7

Column: 41467_2025_59427_MOESM4_ESM.xlsx-GOBP_KOvWT-Unnamed_69
Genes (114): MCM7, CETN2, TCAF2, ERC1, TRPM4, RNF103, CSNK1A1, RBM4, TEAD1, EPHA3, ARHGAP12, PRMT5, CDK16, ING4, TNIP1, DNAJC10, BHLHE40, TSPAN14, CNOT1, NKX2-5, MADCAM1, HIP1, DHX30, UBB, BRCA1, ING5, SBK1, GRIN1, PLXNB3, SMURF1, NR1H2, VLDLR, LAMTOR5, TVP23B, MPHOSPH10, LGMN, DCDC2, GLI3, L1CAM, BAZ1A, RIC1, WNK2, APAF1, TRIM5, EMILIN2, GTF2H5, DHX38, DNAJC15, POLD1, CPLANE2, PTK6, EIF3D, UBE2B, SLIT1, FGFR1, IGF2, SIAH1, MTA1, NEK6, PLEKHG4B, BCAR1, KCNB1, AKR1B1, PLK1, ZNF268, SVBP, HIPK1, ARNT, SPIRE1, RING1, RBM14, NR2F6, RAC1, MAP4K4, BCLAF1, MELTF, TIA1, CCT8, MAP3K12, POLA1, NR1D1, BMP5, MICALL1, BMP2, RNF2, CIC, PLXNB2, SPHK1, ARHGAP32, SEMA3E, RSU1, MRPL2, ATP8B2, TRIM6, AP4S1, SRPK2, MARK4, KLHL22, ATG16L2, FGFR2, TIPARP, RASGRP2, ARRB1, TMEM64, ARHGAP31, APLN, ZNF253, DVL3, ATXN1, CARMIL1, ZNF708, SEC24A, GPC2, MEGF8

Column: 41467_2025_59427_MOESM4_ESM.xlsx-GOBP_KOvWT-Unnamed_70
Genes (104): RNF26, PLAGL1, PRXL2C, CASP3, PTK2B, RSF1, FKBP1A, TAF11, TRPM4, HUS1B, ING2, STK17B, CASP8, FGF23, CENPF, POLD2, PACSIN2, RAB11FIP3, CAV1, PLXNA2, ZNF134, ATXN1, BOK, PIBF1, CDK18, SEMA4C, ING5, HIPK3, UBR5, BRSK1, AP4B1, TAF7, RAP1GAP, RAB13, XRCC5, IGF2, DNMBP, MRPL40, WFS1, IFT57, CYP26B1, PBX1, MIB2, PRIMPOL, GLIPR2, MPHOSPH10, USP49, TMEM237, TEAD2, UBE2S, LIF, EIF3E, WNK1, BFAR, DNAJC15, OTULIN, RPS20, FBH1, TBL1X, CHERP, SLC39A14, ARHGAP31, IL18, SEMA3F, TARDBP, SMG8, RALY, RNF216, UBE2F, ZNHIT3, MCC, PUM1, GPAA1, PEX13, AGO2, PPARGC1B, RBM17, SRGAP3, BAZ1A, PPP2CA, TRAPPC10, CMTM6, SSB, UTP11, PRMT6, DDR1, SH3BP4, NES, BCAR1, IKBKE, MESP1, CHAF1A, SUN2, SEMA4A, TRIM6, SEC16A, BAZ1B, PPP5C, EXOSC9, BLOC1S3, NTNG2, NOP53, PLXNB2, SMARCA4

Column: 41467_2025_59427_MOESM4_ESM.xlsx-GOBP_KOvWT-Unnamed_71
Genes (105): FARP1, RHOC, MLST8, PPT1, NCBP2, TNFRSF10B, EPB41L3, MCM8, ZNF253, DRAP1, SIAH1, CFAP20, ROBO2, CECR2, BMP7, UBE2I, ST3GAL4, SNRPB2, SART3, ZHX2, STPG1, TRIM38, RPS20, EFNA4, MAPK3, UCHL5, TNFSF12, RNF26, KLHL25, PTCH1, MEIS1, SPHK1, SLIT1, GBF1, SEC16A, TAOK2, FOSL2, AXIN1, PCBP2, VHL, EEF2K, AP4B1, CASP10, APOE, BRSK2, BAZ1B, RAP1A, CAMSAP3, S100A10, EFNB3, KLHL20, ECT2, PARP10, ESF1, MAP3K10, RPS24, SHH, CEP85, RBM14, BCAR3, HEY1, SMG1, RAD50, SRPK1, RARG, VIM, TP73, TCAF2, MDK, TAF9B, ZBED4, ELP2, RAB11A, SIRT2, CDC16, CAV1, MYDGF, CBX3, CARMIL2, ANO6, TGFB1, BCL3, CAPRIN1, LIF, TRIM5, PTK2B, VPS11, PLXNB1, DVL1, SRP54, BBS5, LGMN, DNMBP, TRIM62, NUAK1, BMP2, POU4F2, SEMA4F, REPS2, TPBGL, BRCA1, PLK1, ID4, ZMAT5, EIF2AK2

Column: 41467_2025_59427_MOESM4_ESM.xlsx-GOBP_KOvWT-Unnamed_72
Genes (102): SH3BP1, FARSB, PAK4, MBOAT2, SEMA4G, NELL1, TENT4A, CEP78, SIRT2, BMP2, MRPL1, MICALL1, LIMS1, S100B, NAE1, NR1H3, TRIM5, CARMIL2, MAP3K10, HMGB2, PIN4, QARS1, SLC2A1, RING1, GRIN3B, TRIM71, FANCL, POU5F2, WNT11, COL3A1, TGFB1, CNTNAP2, HIPK2, CAMK1D, EPN2, PRKAG2, PPP1R13L, TDP2, CEP290, PCIF1, KLHL22, NR1H2, SEC16A, DARS1, GTF2IRD1, BICC1, UBE2B, BMF, GRSF1, UFM1, EXOSC8, DNM2, DNAJC10, TRIM37, VPS16, UBE2W, PLXNA4, CALM1, ZNF492, BUD31, BRAF, TFPT, EPHA10, TAF9B, BCL3, IGSF9, RHOC, TRIM68, PSMB1, BDNF, RPL14, KLHL25, RAD51, HNRNPA1, MED16, KLF11, EIF2AK3, CAMK1, CDKN1B, ZCCHC4, GARS1, LYN, RPS24, MIER1, TRIM2, CHMP1B, PLEKHA3, MAPK1, PLXNA1, ATG2A, UBE2N, BCL7A, UNC119, S100A10, SCIN, ZDHHC17, MARK2, USP49, GBF1, NR4A1, MLLT11, FLOT1

Column: 41467_2025_59427_MOESM4_ESM.xlsx-GOBP_KOvWT-Unnamed_73
Genes (103): BMP7, PPARGC1A, NCBP2, CENATAC, GLI3, SRSF10, NTN3, KCNB2, TECPR2, GSK3B, INTS3, ZNF491, L1CAM, POU5F2, BST2, NSG1, FOXA2, PAK1, TSPAN6, GTF2H2, ZNF703, SPIN3, FZD1, PRMT2, TRIM68, CTBP1, RPL13, CSNK1A1, UBE2H, PTGIS, CEP83, NTF3, KCNMA1, DHX15, DAB2IP, TARDBP, MYO5A, FOSL1, QARS1, EIF2AK3, CDKN2D, CREBBP, BMP2, EIF3C, PKN1, MRPS17, RAB8B, TRIM32, BABAM1, MAPK13, WNK1, COX7B, BCL7B, UBE2K, PLK1, SMPD1, GSN, SYNJ1, NFAM1, UBE2I, NF2, EIF2AK2, AP1M1, MED21, ANXA6, OSBPL2, UBE2B, MAP3K13, XAB2, MAGED2, MN1, SH3BP1, GPRC5B, ACE, BFAR, ZC3H15, OCLN, NCAM1, CCM2, FARSB, SIN3A, CAMKV, APOE, RAPGEF2, ATP13A2, MDK, WASL, HMGB3, TDP2, GPR137, UBE2S, ZSWIM8, MAD2L2, CDK6, NR1D1, RAC1, FADD, EXOSC3, MTSS2, NIBAN1, RBIS, MICAL3, BTBD2

Column: 41467_2025_59427_MOESM4_ESM.xlsx-GOBP_KOvWT-Unnamed_74
Genes (100): ARHGEF2, HPS3, FBXL14, PPARGC1A, ABCA7, SAMD4A, CDAN1, EIF2AK3, GET1, XRCC2, NCKAP1L, TCF25, IRF5, CHD8, CDK7, KCNIP3, PPP5C, DVL1, SHPRH, HOXD9, NEDD4, TRIM68, RSL24D1, TBX1, BOC, DNAAF10, WNT9A, ATP9B, ERCC1, CALM2, SPHK1, CDK16, NEMF, MED22, BMP2, PRAME, SPTBN2, PRPF40B, NTF3, SMURF1, TRAF7, POLB, MAP3K13, CIBAR1, IGF2BP3, FKBP1A, PPARG, AKTIP, RAPGEF2, PPP1R13L, TRAPPC9, POU4F2, INPP5K, S100A10, PLXNA4, EIF5AL1, EIF3D, PRKDC, AGO2, TRIM71, WDR6, CDK12, SUFU, PRMT2, HUS1B, SUPT5H, NAE1, DTNBP1, PINK1, CNOT7, OFD1, EFNB1, SEPTIN2, MRPS15, GLI2, ZHX1, DVL2, ATF7IP2, RPL17, PHETA1, GDF7, MTA1, BUD31, CAVIN1, WNT3A, LRSAM1, ARTN, FASTK, BCOR, LYN, KLHL25, PA2G4, MKRN2, FLT1, NFIB, TGFB1, RDX, RBM10, EGR4, LGI1

Column: 41467_2025_59427_MOESM4_ESM.xlsx-GOBP_KOvWT-Unnamed_75
Genes (97): CNTN1, FLT4, BOK, MAP4K4, WNK2, SBK1, PCIF1, CENATAC, SH3BP4, ARHGEF7, EXOSC1, BUD31, ACE, MECP2, MICAL2, PPP5C, ACTR3, RELT, UBA1, HSPA8, AXIN1, SMARCA2, CAV1, NOP53, DCLK1, ARHGAP1, PLK1, APOE, CBX1, UBE2B, SORL1, LDLR, PLEKHA3, MIB1, EVC, PPARG, UBE2I, GLI3, CC2D1A, MAP3K12, MCM10, HNRNPD, CDK6, CDK7, IKBKG, MED21, DYNLL1, MBD1, RIOK2, HMG20A, SMAD4, EFNB3, ATG2B, TNFRSF12A, TFIP11, TRIM44, GTF2H5, IFI16, RPA3, NTNG2, DAB2, VANGL2, RAB4A, GSK3B, EIF2AK2, MBIP, PPP6C, MAP3K13, BMP5, EIF5A, HPF1, FOXF2, PPARA, POT1, CEP43, NOVA2, ERBB2, TBL1X, NPTX1, PAX2, NELL1, CDCA8, BRAF, DCDC2, PLXNA3, DENND4C, SIN3A, CHD7, SMG1, AP2A1, F10, TRIM62, ARHGAP11B, MEGF8, PTPN2, HIF1AN, MED17

Column: 41467_2025_59427_MOESM4_ESM.xlsx-GOBP_KOvWT-Unnamed_76
Genes (96): RAB13, AP2A1, BDNF, DRAP1, REL, BAIAP2, GBF1, HNRNPA0, SIRT2, PLXNB2, HOOK2, YIF1A, ARHGAP8, MRGBP, DACT1, DCAF11, KANK2, SUMO1, LGI1, C1QBP, RELN, CTTNBP2NL, UBE2N, CD34, CCZ1B, SEMA4D, ACTR2, FZD9, LCP1, TDG, BRCA1, BAIAP3, RNF10, DLG5, UBE2K, DVL3, RIPK4, FBXO32, ECT2, WNK1, RDX, CCDC88C, PLRG1, OTUD6B, DTX3L, PRPF40B, PRKCZ, TGFB1, PHF8, PTPN23, RFFL, PINK1, UPF3B, ING4, BMP3, PPARG, MAP4, APAF1, ZP3, MAST1, MRPS25, ZNF134, UBE2B, ZKSCAN5, GLI2, SREBF1, RPS24, TLR6, H3-3A, HPS6, PLXNA3, PTK6, CELF2, PHETA1, POU4F2, HNRNPA3, CEP89, FGFR2, DAB2IP, RPL15, AXIN2, ITGA5, FANCL, ARHGEF39, PDE10A, NR2F1, FBN1, EEF1E1, CNTN1, SMARCA5, IKBKE, PAK4, SNX5, PTPRJ, PPT1, ITCH

Column: 41467_2025_59427_MOESM4_ESM.xlsx-GOBP_KOvWT-Unnamed_77
Genes (94): NABP1, IGF2, SPAG16, PLEKHG4B, TFIP11, SON, SLC2A1, TBC1D14, RUBCN, KDM6A, WFS1, ANGPT1, RPL26L1, S100B, ZNF385A, PTPRG, HTT, UBXN1, CNTN2, SH3PXD2B, CAV1, ELP2, FANCG, SRPK2, MARK3, KLHL22, PPIL1, NXT2, HOPX, ARHGEF39, DIS3L, SCLT1, MRPS22, RFFL, ATP9A, NUAK1, BCL7B, WNT3A, VTA1, GAS6, PPARA, ING5, ERCC6, TRIM62, SETD9, TOPORS, MAPK15, GCFC2, TRIM71, FGFR1, NBEA, MECP2, RAB10, YIF1B, MAP3K10, SRGAP3, CDK7, RPL17, PINK1, DAB2IP, SMURF1, IMPACT, DCLK1, SAMD4A, NCOR2, REL, POMK, OGN, SEMA4A, ZNF254, MED12, CNOT12, PHACTR4, POLR3A, DDR2, BSPRY, TBX1, JAK1, MOB1A, NME1, IL18, VLDLR, HMGB1, ARFGEF1, UTP11, HOXD4, KCNIP4, PPT1, MARK4, RNASEL, MKKS, MIER1, ZNF423, FANCA

Column: 41467_2025_59427_MOESM4_ESM.xlsx-GOBP_KOvWT-Unnamed_78
Genes (93): DAB2IP, DDB2, KLHL20, CAMK1, UPF3B, RPLP0, RGP1, CIDEC, FUZ, RIC1, UBE2S, NIBAN2, UPF3A, PABPC4, IFT140, PHF14, ING4, RSU1, NLRC4, SMARCA5, TAPT1, SMARCA4, RAB18, SRPX, SHANK3, MAP3K12, INCENP, PRDM16, SPTBN1, ZFAND2A, MAIP1, MSC, MAP4K2, SF3A1, POLL, SMARCA2, KLHDC2, RDX, RPL19, PLK1, KDM6B, MYO5A, RBM39, NGFR, SH2B3, STX3, DNAI3, SHH, AUNIP, ERCC3, GRN, RHOC, VMP1, VAMP8, BMP2, UBE2N, EHD3, MYRF, ANO6, KIN, YEATS2, SRPK1, VAMP2, RPGR, MDGA1, CPE, SEC16A, EPN2, GSK3B, TRAF5, MAPK3, RARG, NFATC2, SEMA4D, TENT4A, EXOC7, DCDC2, PLRG1, SMG9, GCFC2, GRK3, EDRF1, CAV1, MMS19, SLIT1, ERCC6, TMED2, WNT8A, BMP7, TLR3, GHR, EXOC6B, PAK1IP1

Column: 41467_2025_59427_MOESM4_ESM.xlsx-GOBP_KOvWT-Unnamed_79
Genes (87): DOCK8, EHD3, AP4M1, PKD1, CAV1, NR1H3, ZNF518A, IFT122, HOOK2, NCOA1, MRPS23, UBR5, JRKL, PPARG, TRIP13, AVPI1, GAS6, SEMA4D, ING2, TRIM46, M6PR, SEMA4B, RAB6B, PTK6, SHANK1, LRP12, ADAR, RNF103, TGFB1, TAB3, NFATC3, RING1, DYNLL1, PPP5C, UBXN1, STRADB, EEF2, ARRB1, RNF149, FANCG, SIPA1L1, PRPF38A, IKBKG, PLK3, CDK12, PKN1, CDK4, DAB2, PPARGC1A, TCF25, SMAD7, POLB, C2CD3, DCLK1, NFIC, PML, TFEB, SF3A1, WNT3A, CRBN, RAPGEF2, ELP5, PTPRU, SRGAP3, PLXNB2, IRF2BP1, TMEM164, MDM4, SNRPA1, ZDHHC17, SEMA3C, KLHL20, GCFC2, TOPBP1, FGGY, HIP1R, COPS2, PLEKHA4, LYN, BRAF, IL18, CFAP263, SHH, KARS1, RNF144B, VAPB, FUZ

Column: 41467_2025_59427_MOESM4_ESM.xlsx-GOBP_KOvWT-Unnamed_80
Genes (86): EEF1E1, RALB, HPS6, NCOA2, TKFC, LIMK2, MARK2, FSTL3, TAX1BP3, REEP5, MARS1, HPF1, MRPL34, SUDS3, RAB13, RAB39A, FANCA, ZNF518A, NEDD4, RAB10, ZNF268, POLE, FANCF, TMEM64, TRIM6, GPKOW, CHMP1B, NES, ECT2, HDAC6, BECN1, COPS2, GAS6, CASP3, MYO5B, FUZ, MINK1, BDNF, KANK1, SIRT2, ZNF491, FLT4, ING2, LIF, RANBP9, TEAD1, GLMP, UBE2B, ARHGEF2, MAP3K13, APBB1, SNRPA1, RDX, PLXNB1, PTK7, SMAD7, IL10RA, WNK1, CDC16, TNFRSF1A, CAPRIN2, PSPN, SHH, NELL1, HNRNPH3, HOXD3, IER3IP1, DIAPH1, EEF2, PPP1R11, TRAF4, CEP164, SMARCA4, AXIN2, CCDC22, CDK16, DDR2, ARRB2, SEMA3D, RPS26, RPGR, TET1, RNGTT, TNFSF12, FGFR1, NFIC
